Paper: PMC12281475
Gene lists read by software from the paper's tables and supplementary files (Rummagene). Names were converted to human gene symbols, whatever the organism studied; row order is not kept.

Column: cb5c00338_si_002.xlsx-PHOSPHOPROTEOME_ALLDATA-Gene_Name
Genes (1068): ABCA12 ABI2 ABLIM1 ACBD5 ACD ACLY ACSL3 ACSL4 ACTR3 ACTR8 ADD1 AFF1 AFF4 AGAP2 AGAP3 AGFG1 AGFG2 AHCTF1 AHDC1 AHNAK AKAP1 AKAP11 AKAP13 AKIRIN1 AKNA ALB ALDH3A1 ALDOA ALMS1 AMBRA1 AMOT AMZ2 ANAPC1 ANAPC7 ANK3 ANKLE2 ANKRD11 ANKRD17 ANKRD26 ANKRD40 ANKZF1 ANLN ANXA1 ANXA2 AP1B1 AP2A1 APC ARAP1 AREL1 ARHGAP11A ARHGAP19 ARHGAP21 ARHGAP23 ARHGAP4 ARHGAP5 ARHGAP8 ARHGEF1 ARHGEF12 ARHGEF35 ARHGEF40 ARHGEF5 ARHGEF7 ARID1A ARID2 ARID3A ARID4B ARID5A ASCL2 ASH1L ASPM ASXL3 ATAD2 ATAD5 ATF7 ATF7IP ATN1 ATP7A ATXN2L AUP1 AUTS2 AXIN1 BAG3 BAG4 BAG6 BAIAP2L1 BAP1 BARD1 BARX2 BAZ1A BAZ2A BAZ2B BCAR3 BCAS1 BCL11A BCL11B BCL6 BCL9 BCL9L BCLAF1 BDP1 BICDL2 BIN1 BIRC6 BMAL1 BMP2K BOP1 BORA BPTF BRAF BRAT1 BRCA2 BRD1 BRD7 BRD9 BRF2 BRIP1 BRIX1 BRPF3 BSDC1 BTBD10 BTBD7 BTBD9 BTK C12orf43 C19orf47 C2CD3 C2CD5 C4BPA C5orf24 C6orf132 CACTIN CAMKK2 CAMSAP1 CAMSAP2 CAP1 CARMIL1 CASP8AP2 CASZ1 CC2D1A CCAR1 CCAR2 CCDC117 CCDC14 CCDC50 CCDC6 CCDC61 CCDC82 CCDC86 CCM2 CCND3 CCNL1 CCS CD2AP CD2BP2 CDAN1 CDC25C CDC42 CDC42BPB CDC5L CDCA5 CDK12 CDK13 CDK5RAP2 CDT1 CDYL CENPC CENPF CENPH CENPT CENPU CEP135 CEP295 CEP350 CEP57 CEP63 CFAP45 CHAF1A CHAMP1 CHD1 CHD3 CHD4 CHD8 CHD9 CHTF18 CIAPIN1 CIC CIT CIZ1 CKAP2L CLASP1 CLASP2 CLIP1 CLOCK CLSPN CNNM3 CNOT12 CNOT2 CNTRL COBL COL17A1 COPB1 COPG1 CORO7 CRACDL CRACR2B CRTC2 CRYBG3 CSNK2B CSTF2 CTCF CTDSPL2 CTNNA1 CTNND1 CTTN CTTNBP2NL CUL4B CYRIB DAB2 DAG1 DAGLA DARS1 DARS2 DAZ1 DAZAP1 DBN1 DBNL DCAF5 DCLRE1C DCP1A DDX20 DDX39A DEDD2 DENND2B DENND4C DEPTOR DHX38 DICER1 DIDO1 DIP2A DLG1 DLG5 DLGAP4 DLGAP5 DMAP1 DMTN DMXL1 DNAJB1 DNASE1L3 DNM1L DNM2 DNTTIP2 DOCK6 DOCK7 DOK1 DOT1L DST DTL DTNA DUS3L DYNC1I2 DYNC1LI1 ECT2 EDC4 EDRF1 EEF1D EEF1G EFHD2 EGR1 EHBP1L1 EHD4 EHMT2 EIF2A EIF2B5 EIF3B EIF3E EIF3F EIF4B EIF4ENIF1 EIF4G1 ELAVL1 ELF1 ELK4 ELOA ELP4 EME1 EML4 EMSY ENAH ENC1 ENO1 EP400 EPB41 EPB41L1 EPB41L4B EPB41L5 EPC2 EPHA5 EPN1 EPN2 EPN3 EPRS1 EPS8L1 EPS8L3 ERF ERN1 ERRFI1 ESCO1 ESCO2 ESS2 ESYT1 ESYT2 ETV3 ETV6 EXOC8 EZH2 FAM110A FAM120A FAM53B FAM90A20 FANCB FARP2 FASN FASTKD4 FBLIM1 FBXO46 FBXW9 FCHSD2 FCRLA FGD3 FGD5 FGFR4 FHDC1 FHIP1B FLNB FNBP4 FNDC1 FOSL1 FOSL2 FOXA2 FOXD4L1 FOXJ3 FOXK1 FOXK2 FOXM1 FOXO1 FOXO3 FOXO4 FRMD5 FRS2 FSIP1 FUBP1 FUBP3 FZR1 GAB1 GAB2 GABRA3 GAPVD1 GAREM1 GATA3 GATA6 GATAD1 GATAD2A GATAD2B GBF1 GIGYF2 GIT1 GLUD1 GMDS GMIP GOLGA4 GOLGB1 GORASP2 GPBP1L1 GPRC5C GPSM2 GRAMD1A GRAMD2B GRHL2 GSE1 GSK3B GTF2F1 GTF2I GTF3C2 GULP1 GYS1 HABP4 HASPIN HAUS6 HBS1L HCFC1 HEATR5B HELZ HELZ2 HERC2 HIF1A HIPK1 HIPK2 HIPK3 HIVEP1 HJURP HMCES HMGA1 HMGN5 HMGXB4 HNF1B HNRNPA3 HNRNPH1 HNRNPH3 HNRNPU HNRNPUL1 HOMER1 HOOK2 HPCA HPS6 HSD17B4 HSF1 HSPA12A HSPB1 HTRA2 HUWE1 HYLS1 IARS1 ICE1 ICE2 IGF2BP2 IGF2BP3 ILF3 INCENP INO80C INPP5E INTS1 IRAK4 IRS2 ITPKA ITPRID2 JADE1 JADE2 JAZF1 JDP2 JPT1 KANK2 KANSL1 KANSL2 KANSL3 KAT6A KATNA1 KDF1 KDM1A KDM3B KDM6B KHNYN KHSRP KIAA0586 KIAA0930 KIAA1191 KIAA1217 KIAA1671 KIDINS220 KIF13B KIF18B KIF1B KIF1C KIF20A KIF21B KIF22 KIF23 KIF3A KIZ KLF3 KLF6 KLHL25 KMT2A KMT2C KMT2E KNL1 KNTC1 KRT8 KSR2 L3MBTL2 LAD1 LARP4B LASP1 LCOR LDB1 LIG1 LIMA1 LIMCH1 LIMD1 LIN9 LMNA LMNB1 LMNB2 LMO7 LMTK2 LNPK LONRF3 LPIN1 LPXN LRRC8D LSM14B MACF1 MACIR MAGED2 MAP2K1 MAP2K6 MAP3K11 MAP3K20 MAP7 MAP7D1 MAPK8IP3 MAPRE2 MARCKSL1 MARF1 MARK2 MARVELD3 MAST2 MAST4 MATR3 MBOAT7 MCL1 MCM4 MCM6 MCPH1 MCRS1 MDC1 MED1 MED13 MED13L MED14 MED18 MED26 MELK MEX3C MGA MIA2 MIB2 MICAL3 MICALL2 MIIP MISP MKI67 MLLT6 MLX MNMIP1 MORC2 MORC4 MPHOSPH8 MPLKIP MPP1 MPRIP MRGBP MRTFA MRTFB MRTO4 MSANTD3 MSANTD4 MSH6 MSL1 MSL2 MTA2 MTCL1 MTCL2 MTHFR MTMR10 MTMR6 MTSS1 MTX1 MUC4 MUC5AC MVB12B MYBBP1A MYC MYO18A MYO19 MYO1E MYO9B MYRF MYT1 N4BP1 N4BP2 NAB2 NACA NAPRT NAV2 NBEAL2 NCAPD3 NCAPH NCBP3 NCKAP5 NCOR1 NCOR2 NDE1 NDRG3 NDUFB9 NEBL NEDD1 NEDD4L NEK9 NELFA NEO1 NFASC NFAT5 NFATC3 NFIA NFIC NFIL3 NFKB1 NFX1 NHSL3 NIBAN2 NIFK NIPBL NOLC1 NOP2 NOP56 NOP58 NOSIP NPAT NPNT NR1D1 NR2C2 NRIP1 NSD1 NSD2 NSRP1 NSUN2 NUDT9 NUMA1 NUMB NUP133 NUP188 NUP35 NUP50 NUP98 NUSAP1 OAS3 OBI1 ODF2 OSBPL10 OSBPL5 OTUD7B PABIR1 PABIR2 PABPC1 PACS1 PACS2 PAGR1 PAICS PAIP1 PAK1 PAK4 PALD1 PALM3 PANK1 PARD3B PARN PARP4 PARVA PATJ PATL1 PATZ1 PBK PBRM1 PCDH1 PCF11 PCM1 PCNT PCNX3 PDE12 PDPK1 PDS5B PELP1 PEX14 PHF2 PHF21A PHIP PHKA2 PHLDA2 PIGG PIKFYVE PINX1 PITX1 PIWIL1 PKMYT1 PKP3 PKP4 PLCG1 PLCH1 PLEC PLEKHA4 PLEKHA5 PLEKHA6 PLEKHG3 PLEKHG6 PLEKHS1 PML PNKP POGZ POLA2 POLDIP3 POLR1A POLR2A POLR3E POM121 POM121C POU2F1 PPARGC1A PPFIA1 PPFIBP1 PPFIBP2 PPIG PPIL2 PPM1H PPP1R12A PPP1R12B PPP1R13L PPP1R18 PPP1R2 PPP1R35 PPP1R3D PPP6R3 PRC1 PRMT2IP PROSER2 PROX1 PRP4K PRR11 PRR12 PRRC2A PRRC2B PRRC2C PSEN1 PSMB5 PSMC1 PSMD1 PSMD14 PTPN14 PUF60 PUM2 PYCR2 RAB3GAP2 RABEP1 RACGAP1 RAD51C RAD54L2 RAD9A RAI1 RAI14 RALGPS2 RANBP10 RANBP2 RANBP3 RANBP9 RANGAP1 RASAL2 RB1 RBBP5 RBBP6 RBL1 RBL2 RBM14 RBM15 RBM15B RBM23 RBM27 RBM39 RBM7 RBMX RBPMS RC3H2 RECQL RERE RETREG2 RFX7 RGPD1 RGS12 RGS14 RIC1 RIF1 RIPK3 RITA1 RLF RMDN2 RNF10 RNF168 RNF169 RNF19B RNF40 RNFT1 RPL4 RPRD2 RPS2 RPS6KB1 RRP15 RSBN1 RSBN1L RSL1D1 RSPH4A RTN4 RUBCN RUNX1 RYBP SACK1B SACK1G SAXO6 SCAF1 SCML2 SEC16A SEC16B SEC61B SEMA4B SEMA6A SENP3 SENP5 SENP6 SETD1A SETD2 SETD5 SETX SF1 SF3B1 SF3B2 SFPQ SH3PXD2A SH3RF1 SHF SHROOM3 SIN3A SIPA1L1 SIPA1L3 SIRT6 SKA3 SKI SKIC2 SLAIN2 SLBP SLC12A2 SLC12A7 SLC16A3 SLC25A46 SLC26A3 SLC26A6 SLC4A1AP SLC4A7 SLC9A2 SLCO4A1 SLF2 SLX4 SMARCA4 SMARCC2 SMARCE1 SMG8 SMG9 SMTN SNUPN SNX16 SNX30 SON SORBS1 SORBS3 SOS2 SP110 SP2 SPAG9 SPAST SPATA13 SPECC1 SPEN SPICE1 SPIDR SPTAN1 SPTBN1 SQSTM1 SRA1 SRCAP SRCIN1 SREK1IP1 SRGAP2 SRRM1 SRRM2 SRRT SRSF1 SRSF2 SRSF8 SRSF9 SRXN1 SSH2 SSH3 ST18 ST6GALNAC1 STAT1 STIM2 STK10 STMN1 SUDS3 SUGP1 SUGT1 SULT1A1 SURF6 SYAP1 SYNJ1 SYTL2 SZT2 TAB3 TACC2 TADA1 TAF1 TAF12 TAF2 TAF9 TANC1 TANC2 TANK TAOK1 TAOK2 TAOK3 TASOR TASOR2 TBC1D10B TBC1D16 TBC1D23 TBC1D24 TC2N TCF12 TCF20 TCF3 TCOF1 TDP1 TENT4A TEP1 TERF1 TERF2 TET3 TEX2 TFAP4 TFCP2L1 TFEB TFPT TGM3 TGS1 THAP7 THOC2 THRAP3 TICRR TJP1 TJP2 TLCD2 TLE3 TLK1 TLN1 TMEM117 TMEM209 TMF1 TMPO TMX2 TNFRSF1B TNRC18 TNRC6B TNS2 TNS3 TOMM70 TOP2B TOPBP1 TOPORS TP53BP1 TP53BP2 TPD52 TPR TPX2 TRA2A TRAK2 TRAPPC8 TRAPPC9 TRIM11 TRIM15 TRIM2 TRIM24 TRIM3 TRIM47 TRIP6 TRRAP TSC1 TSLIG2 TUT1 TUT4 TUT7 UBA6 UBAP2 UBAP2L UBQLN2 UBQLN4 UBR4 UBR5 UBTF UBXN4 UGDH ULK1 UQCRFS1 USP10 USP15 USP19 USP24 USP34 USP35 USP37 USP54 USP6NL USP8 UVRAG VAC14 VGLL4 VPS13B VPS53 VRK2 WAC WASHC2C WDFY3 WDR47 WDR55 WDR62 WDR7 WEE1 WTAP XPC XRCC1 XRCC6 YJU2B YTHDC1 YTHDF2 ZBTB14 ZBTB17 ZBTB18 ZBTB48 ZBTB7A ZC3H13 ZC3H14 ZC3H18 ZC3H3 ZC3H4 ZC3H8 ZC3HAV1 ZCCHC8 ZDHHC5 ZFC3H1 ZFP36 ZFPL1 ZFPM1 ZHX2 ZMIZ2 ZMYM4 ZMYND8 ZNF185 ZNF219 ZNF280D ZNF318 ZNF335 ZNF592 ZNF608 ZNF609 ZNF638 ZNF644 ZNF652 ZNF687 ZNF800 ZNF827 ZSCAN21 ZXDC ZZEF1

Column: cb5c00338_si_002.xlsx-PHOSPHOPROTEOME_1_5FOLD-SYMBOL
Genes (95): AHCTF1 AHNAK AKNA ANLN ARHGAP19 ARID4B ATN1 BAIAP2L1 BAP1 BCL11B C6orf132 CC2D1A CDT1 CHAMP1 CHD4 CRACDL CUL4B DDX20 DHX38 ECT2 EEF1G EGR1 EPC2 ESS2 EZH2 FBLIM1 FBXW9 FOSL1 GATA6 GOLGA4 HCFC1 HMCES HSPA12A INCENP KANSL1 KLF6 KMT2A L3MBTL2 LARP4B LASP1 LCOR LIMD1 LMNA LMO7 LSM14B MAP7 MCM4 MDC1 MED13 MED14 MED26 MLLT6 NDRG3 NEDD4L NHSL3 NOP2 NOSIP NRIP1 NSD2 NSUN2 PABIR1 PBK PCNX3 PDE12 PLEC PLEKHA6 POLR2A PPP1R18 PRC1 RACGAP1 RB1 SEMA6A SH3RF1 SLC9A2 SPEN SRRM1 STAT1 TACC2 TANC2 TASOR TBC1D10B TBC1D23 TFEB TGS1 TICRR TLE3 TMPO TNRC18 TUT1 UBR5 WAC ZC3H13 ZMYM4 ZMYND8 ZNF687

Column: cb5c00338_si_002.xlsx-CCT251545_COLO205-Gene
Genes (2304): AADAT AARS1 ABCA3 ABCA9 ABCB9 ABCC3 ABCC5 ABCD1 ABCD3 ABHD14B ABHD3 ABHD4 ABHD6 ABLIM2 ABR ABTB2 ACAA2 ACACA ACADSB ACADVL ACAT2 ACCS ACLY ACOT11 ACOT2 ACOT8 ACOX1 ACP3 ACP5 ACRBP ACSF2 ACSL6 ACSM3 ACSS1 ACTA2 ACTG2 ACTL6A ACTL8 ACTN4 ACYP2 ADAM10 ADAM15 ADAM8 ADAMTS13 ADARB1 ADCY4 ADCY9 ADD3 ADGRE5 ADIRF ADM ADM2 ADRA2A AEN AFDN AGMAT AGO2 AGO3 AGPAT2 AGR2 AGRN AGTPBP1 AGXT AHNAK AHSA1 AIFM1 AIFM3 AIMP2 AKAP8 AKAP9 AKR1B10 AKR1C1 AKR1C3 AKTIP ALAS1 ALDH1B1 ALDH1L1 ALDH4A1 ALDOC ALG13 ALG2 ALPK1 AMACR AMN1 AMOTL2 AMPD2 AMT AMY1A ANAPC1 ANG ANGPT1 ANK3 ANKH ANKRA2 ANKRD11 ANKRD16 ANKRD18A ANKRD36B ANLN ANO7 ANP32E ANTKMT ANTXR2 ANXA1 ANXA11 ANXA13 ANXA2 ANXA3 ANXA4 ANXA6 ANXA9 AOC3 AOPEP AP1G1 AP2A1 AP2S1 APBB3 APEH APEX1 APOBEC3B APOL6 APP APPBP2 AQP6 AQR ARAP3 ARB2A ARCN1 ARFGAP2 ARFGAP3 ARG2 ARHGAP11A ARHGAP12 ARHGAP19 ARHGAP32 ARHGAP33 ARHGDIG ARHGEF17 ARHGEF2 ARHGEF26 ARHGEF38 ARHGEF40 ARHGEF5 ARHGEF7 ARID5B ARL17A ARL3 ARL4C ARL5A ARL8A ARMC1 ARMC9 ARMCX3 ARMCX5 ARPC1B ARPC5 ARRB1 ARSA ARSD ASAH1 ASAP2 ASB4 ASCC3 ASF1B ASPM ASS1 ATAD2 ATF3 ATF4 ATG101 ATG13 ATG3 ATG4A ATG4B ATG7 ATL2 ATOH8 ATOX1 ATP13A2 ATP1B1 ATP1B3 ATP2A2 ATP2B1 ATP2C2 ATP5F1A ATP5MC1 ATP5MC2 ATP5MC3 ATP5ME ATP5MF ATP6AP1 ATP6V0E1 ATP6V1E2 ATP9A ATRX ATXN2 ATXN3 AUNIP AURKA AURKB AZGP1 AZIN1 B3GAT3 B4GALT1 B4GALT5 BACE1 BAG1 BAG3 BAHCC1 BAIAP2 BAMBI BARD1 BBC3 BCAT1 BCCIP BCL2L1 BCL2L11 BCL3 BCL7C BCOR BDH1 BEST1 BET1L BFSP1 BHLHE40 BHLHE41 BIRC5 BLCAP BLM BLVRA BLVRB BMAL1 BMAL2 BMI1 BMP2K BMP8B BNIP3L BOK BORCS6 BRCC3 BRF1 BRIP1 BRME1 BRMS1L BRSK2 BTC BTG1 BTG2 BTG3 BTN3A2 BUB1 BUB1B BUD31 C10orf95 C12orf75 C17orf75 C1R C1S C1orf159 C1orf21 C1orf56 C2orf72 C3orf18 C8G C8orf58 C8orf76 CA11 CA2 CA9 CAB39L CABYR CALCA CALCOCO1 CALM1 CAMK2G CAMK2N1 CAMK2N2 CAPG CAPN1 CAPN2 CAPN5 CARD6 CARD9 CARS1 CASP1 CASP10 CASP5 CASP6 CASP7 CAST CAT CAV2 CAVIN1 CAVIN3 CBS CBX2 CBX3 CBX4 CBX6 CCDC134 CCDC170 CCDC174 CCDC187 CCDC22 CCDC34 CCDC6 CCDC71 CCDC82 CCL14 CCL15 CCL26 CCN1 CCN2 CCNA2 CCNB1 CCNB2 CCNB3 CCND1 CCNE1 CCNH CCNL1 CCNP CCP110 CCPG1 CCRL2 CCT3 CD151 CD24 CD2BP2 CD44 CD55 CD59 CD63 CD82 CD8A CDC16 CDC20 CDC25A CDC25C CDC27 CDC42BPA CDC42EP1 CDC45 CDC7 CDCA3 CDCA8 CDCP1 CDH11 CDH7 CDHR5 CDIP1 CDIPT CDK1 CDK5RAP2 CDK5RAP3 CDK6 CDKN1A CDKN2C CDKN2D CDKN3 CDR2L CDT1 CEACAM1 CEACAM5 CEBPB CEBPG CELSR1 CENPA CENPE CENPF CENPM CENPN CENPS CENPU CEP131 CEP55 CERT1 CETN2 CFAP70 CFDP1 CFL2 CHCHD1 CHCHD7 CHD9 CHDH CHEK1 CHEK2 CHMP4A CHMP5 CHN2 CHPF CHPF2 CHRM1 CHRM2 CHRM3 CHSY1 CIT CKAP2 CKS1B CKS2 CLCN6 CLDN4 CLDN7 CLIC4 CLIC5 CLIP1 CLN3 CLPB CLSTN3 CLU CMC2 CMPK2 CMTM3 CNBP CNN3 CNOT9 CNP CNPY3 COL18A1 COL4A2 COL9A3 COMMD9 COPA COPB1 COQ2 COQ3 COQ5 COQ8B CORO1A CORO2A COTL1 COX5A COX6A1 COX6B1 COX8A COXFA4L2 CPAP CPED1 CPOX CPT1C CRABP2 CRACDL CRAT CREB3 CREBBP CREG1 CRELD1 CREM CRIP1 CRYAB CRYBG1 CRYBG2 CSE1L CSGALNACT2 CSK CSNK1E CSRNP2 CST1 CST2 CSTF2 CSTF3 CTAGE9 CTBP2 CTDSP1 CTH CTNNAL1 CTNNBIP1 CTNS CTPS1 CTSA CTSB CTSC CTSD CTSL CTSV CTTN CUEDC1 CUL7 CUX1 CXCL16 CXCL2 CXCL3 CYCS CYFIP2 CYP1A1 CYP1A2 CYP1B1 CYP20A1 CYP3A5 CYP3A7 CYP4F2 CYP4F3 CYTIP DACH1 DAP DAP3 DAPK2 DARS2 DBI DBN1 DBNDD2 DBP DCAF11 DCPH1 DCTN2 DDAH1 DDAH2 DDB2 DDC DDIT3 DDIT4 DDT DDX17 DDX39B DDX51 DDX54 DEFA6 DEGS1 DENND1B DENND1C DGAT1 DGAT2 DGKA DHCR24 DHCR7 DHFR DHPS DHRS1 DHRS11 DHRS3 DHRS4 DHTKD1 DHX15 DHX57 DIAPH3 DISP2 DLAT DLGAP5 DMGDH DMPK DNA2 DNAJA1 DNAJA4 DNAJB1 DNAJB14 DNAJB2 DNAJB4 DNAJB9 DNAJC15 DNAJC3 DNAL4 DNASE1L1 DNASE2 DNMBP DOK3 DPAGT1 DPEP1 DPM3 DPP4 DPY19L1 DPY19L4 DRAM1 DRAM2 DRAP1 DSC2 DSG2 DTX2 DUSP5 DUSP6 DUSP8 DVL3 DXO DYNC1H1 DYNC1I1 E2F1 E2F2 E2F5 E2F6 E2F8 EBP ECHDC2 ECI1 ECT2 EDAR EDF1 EDN2 EEF1E1 EEF1G EEIG1 EFCAB11 EFNA1 EFNA4 EFTUD2 EGFL7 EGLN3 EHBP1 EIF1 EIF4A1 EIF4A2 EIF4EBP1 EIF4EBP3 ELAC1 ELAPOR1 ELF3 ELF4 ELL3 ELOVL3 ELOVL6 ELP6 EMC2 EMC9 EMP1 ENDOD1 ENPP1 ENPP4 ENTPD2 ENTREP3 EPAS1 EPB41L1 EPB41L2 EPB41L5 EPHA2 EPHA4 EPHB2 EPHB4 EPN3 EPRS1 EPS8L1 EPS8L2 EPS8L3 ERBB3 ERBIN ERCC6L ERG28 ERN2 ERO1B ESPL1 ESRP1 ESRRA ETV4 ETV5 EXO1 EXOC7 EXOSC2 EXOSC7 EZH2 EZR FA2H FAABTP FABP1 FABP5 FADS2 FAHD2A FAM117A FAM149B1 FAM174B FAM177A1 FAM50A FAM50B FANCA FANCC FANCE FANCF FANCG FAR1 FAR2 FAS FASN FASTKD4 FBLIM1 FBXL14 FBXL16 FBXL18 FBXO2 FBXO5 FBXO9 FCAMR FCGR2A FCGRT FCHO2 FDFT1 FDPS FDXR FERMT1 FGD3 FGF18 FGF19 FGF21 FGF23 FGFR3 FH FHL2 FICD FIRRM FKBP11 FKBP5 FKBP9 FKRP FLNA FLNB FLOT1 FLOT2 FNBP1 FNDC11 FNDC3B FOSB FOSL1 FOXA1 FOXC1 FOXM1 FOXN3 FOXO3 FOXP1 FOXQ1 FRAS1 FRMD8 FSCN1 FSHR FSTL3 FTH1 FTL FUT3 FUT4 FUT6 FUT8 FXYD3 FXYD4 FZD1 FZD10 FZD2 G0S2 G3BP2 GAA GAB2 GABARAP GADD45A GADD45B GADD45G GALM GALNT12 GALNT7 GAMT GART GASK1B GATB GATC GATD3 GBA1 GBE1 GCAT GCDH GCGR GCHFR GCLC GCLM GDF15 GEM GEMIN6 GFM1 GFPT1 GINS1 GINS2 GINS4 GIPC1 GJA1 GJB5 GKAP1 GLB1 GLDC GLG1 GLI1 GLRX GLRX2 GLS GLYCTK GM2A GMPPB GNAI2 GNAS GNB1 GNB1L GNB5 GNG12 GNG7 GOLGA8A GOLPH3L GOSR1 GOSR2 GPAT3 GPATCH4 GPC1 GPR107 GPR137B GPRC5A GPRC5C GPRIN3 GPSM2 GPT2 GRB10 GRB2 GRHL1 GRIN1 GRINA GRM8 GRPEL1 GSN GSTCD GSTT2 GTF2A1 GTF2A2 GTF2B GTSE1 GUCA1B GUCY2C H1-0 H1-2 H1-3 H1-4 H2AC11 H2AC12 H2AC13 H2AC14 H2AC15 H2AC16 H2AC17 H2AC20 H2AC21 H2AC4 H2AC6 H2AC7 H2AC8 H2AJ H2AX H2BC11 H2BC21 H2BC7 H3-3B H3-4 H3C10 H3C14 H3C2 H3C3 H3C6 H3C7 H4C1 H4C11 H4C12 H4C13 H4C14 H4C2 H4C3 H4C4 H4C5 H4C6 H4C8 H4C9 HACD1 HARS2 HAT1 HAUS4 HAUS5 HAX1 HCFC1R1 HDAC3 HDGF HEBP2 HELZ2 HERPUD1 HES6 HEXIM1 HGFAC HGSNAT HIF1A HIRA HIVEP2 HJURP HKDC1 HLA-A HLA-B HLA-DMA HLA-E HLA-G HMBOX1 HMG20A HMG20B HMGB2 HMGCL HMGCR HMGCS1 HMGCS2 HMGN5 HMMR HMOX1 HNF1A HNMT HNRNPA1 HNRNPA2B1 HNRNPC HNRNPD HNRNPR HNRNPU HOMER1 HOOK1 HOOK3 HOXA5 HOXB3 HOXB9 HPDL HPS1 HPSE HR HRH3 HROB HS1BP3 HS3ST1 HSD11B2 HSD17B7 HSP90AA1 HSP90AB1 HSPA13 HSPA1B HSPA4L HSPA5 HSPA9 HSPE1 HSPH1 HTRA1 HYAL2 HYOU1 ICA1 ICAM4 ICOSLG IDH2 IDH3B IDI1 IDNK IDS IDUA IER5 IFI35 IFI6 IFIT1 IFNGR2 IGF1R IGF2BP2 IGFBP4 IGSF9B IL10RB IL17D IL18 IL27RA IL32 ILF2 ILF3 IMMT INCENP INHBB INHBE INKA2 INPP5F INPPL1 INSIG1 INSR INTS13 IP6K1 IP6K2 IPO5 IQGAP1 IQGAP3 IQSEC1 IRF3 IRF7 IRS1 ISCU ISG15 ISG20 ISYNA1 ITGA3 ITGA6 ITGAE ITGB1 ITGB1BP2 ITGB4 ITGB5 ITIH4 ITPKA ITPKC ITPR3 ITPRIP IVD JAG2 JAK1 JDP2 JMJD7-PLA2G4B JOSD1 JPH1 JPT1 JPT2 JUN JUND JUP KANK1 KANK3 KAT2B KCNAB2 KCNH2 KCNJ14 KCNJ5 KCNMB4 KCNN4 KCNV1 KDM4A KDM4B KDSR KIAA0513 KIF11 KIF14 KIF15 KIF20A KIF20B KIF21B KIF22 KIF23 KIF2C KIF4A KIF5B KIFAP3 KIFC1 KIT KITLG KLC1 KLF13 KLF9 KLHDC2 KLHDC3 KLHDC4 KLHL13 KLHL21 KLHL24 KLHL25 KLHL28 KLHL29 KLHL35 KLK3 KLK7 KNL1 KPNA2 KPNA4 KREMEN2 KRT13 KRT15 KRT19 KRT31 KRT6B KRT80 L2HGDH LAMA3 LAMA5 LAMB1 LAMB2 LAMB3 LAMC1 LAMC2 LAMP2 LAMP3 LARGE1 LARP6 LARS1 LARS2 LAT LAT2 LATS2 LBR LCAT LCLAT1 LCN2 LDAF1 LDLR LEAP2 LEF1 LEMD3 LEPR LETM1 LGALS1 LGALS3 LGALS7 LGR5 LHPP LIF LIG1 LILRB4 LIMA1 LIMS1 LIPE LIPG LMCD1 LMNA LMNB1 LMNB2 LMO4 LMO7 LMTK3 LONP1 LPCAT1 LPCAT3 LPIN1 LPP LRIG1 LRIG3 LRP10 LRP4 LRR1 LRRC31 LRRC37A LRRC45 LRRC8E LSAMP LSM3 LSM4 LSM5 LSP1 LSS LTBP4 LUC7L3 LUM LXN LYAR LYRM4 LYRM9 MACF1 MACROH2A2 MAD2L1 MAFF MAGED1 MALL MAN2A2 MANEA MANEAL MAP2K1 MAP2K3 MAP3K2 MAP3K20 MAP4K2 MAP7 MAPK11 MAPK8IP3 MAPKAPK3 MAPKAPK5 MARS1 MAT2A MAVS MBNL2 MCAT MCCC2 MCM10 MCM5 MCM7 MCOLN1 MCUB MDFI MDK MDM2 MED13 MED13L MED17 MEF2A MEF2D MELK MEST METTL3 MFAP3L MFSD6 MGAT1 MGAT2 MGAT4A MGLL MGRN1 MIA2 MICA MICAL1 MICAL2 MICALL2 MICB MIDN MIOX MIPEP MIS18BP1 MKI67 MKLN1 MKNK2 MLEC MLF1 MLLT6 MMP15 MMS22L MOCOS MORN1 MPPE1 MPRIP MPZL2 MPZL3 MRGBP MRM1 MRPL13 MRPL19 MRPL30 MRPL41 MRPL44 MRPS15 MRPS18A MRPS2 MRPS22 MRPS30 MRS2 MSH5 MSMO1 MSRA MSRB2 MSS51 MST1 MSX2 MT-CO1 MT-CO3 MT-ND3 MT-ND5 MT-ND6 MTFMT MTFR2 MTG1 MTHFD2 MUC2 MUC5AC MVD MVK MVP MXD4 MXI1 MYB MYBBP1A MYBL2 MYCBP MYCL MYCN MYH7B MYL5 MYLIP MYO15B MYO19 MYO1A MYO1C MYRF MYT1 MZT2A N4BP2L2 NAA80 NABP1 NACC2 NAGA NAGK NAGPA NAGS NAIP NARF NARS1 NAV2 NAV3 NBEA NCAM2 NCAPD2 NCAPG NCAPG2 NCAPH2 NCOA1 NCOA4 NDC1 NDC80 NDEL1 NDFIP1 NDRG1 NDRG2 NDST1 NDUFA9 NDUFAB1 NDUFB3 NDUFB6 NDUFB7 NDUFB8 NDUFC2 NDUFS3 NDUFS8 NEBL NECTIN4 NEDD4 NEDD4L NEK2 NEK9 NELFE NETO2 NEU1 NF1 NF2 NFAT5 NFE2L1 NFIB NFKB2 NFXL1 NFYA NGEF NGRN NHLH2 NHP2 NIBAN1 NINJ1 NIPAL3 NKD1 NKIRAS1 NLE1 NLRP1 NME3 NME4 NMRK1 NOL3 NOL4L NOS3 NOTCH4 NOX1 NPC2 NPHP1 NPL NPR2 NR0B2 NR1D2 NR4A2 NR4A3 NR6A1 NRCAM NRF1 NRIP1 NRN1 NRP1 NRSN2 NRTN NSD2 NSD3 NSDHL NSMCE2 NT5DC2 NT5M NUB1 NUDC NUDT18 NUDT2 NUDT21 NUDT6 NUDT9 NUF2 NUP107 NUP160 NUP205 NUP58 NUP93 NUP98 NUSAP1 NXT2 OAS1 OBSCN ODF2 OGA OIP5 OLFM4 OPRD1 OPTN ORC1 ORC6 OSBPL1A OSGIN1 OSTM1 OTUD1 OTULINL OVGP1 OVOL1 OXNAD1 OXTR P2RX4 P2RY11 P3H4 P4HA1 P4HA2 P4HTM PA2G4 PAFAH1B2 PAFAH2 PAIP1 PALD1 PALLD PALS1 PAM PANK1 PAPSS1 PAPSS2 PAQR3 PARM1 PARP14 PATJ PBK PBX1 PCBP4 PCDH1 PCGF3 PCK2 PCM1 PCMTD2 PCNX2 PCSK9 PCTP PCYOX1 PCYT2 PDAP1 PDCD6IP PDCL3 PDE3B PDE4A PDE4DIP PDE9A PDGFA PDGFC PDHA1 PDIA2 PDIA4 PDIA5 PDK1 PDK2 PDK3 PDK4 PDLIM1 PDLIM5 PDLIM7 PDSS1 PDSS2 PDXK PDZK1IP1 PEBP1 PECR PELI1 PERP PEX13 PEX26 PFAS PFDN2 PFKFB4 PGAM1 PGAM4 PGAP1 PGD PGF PGLS PGM1 PGM3 PGM5 PGPEP1 PHB1 PHB2 PHF10 PHLDA3 PHPT1 PHTF2 PHYKPL PI4KA PIAS2 PICALM PIERCE2 PIF1 PIGG PIGM PIGS PIK3R1 PIK3R3 PIM1 PIP5K1B PIWIL4 PJA1 PKDREJ PKMYT1 PKN1 PKNOX1 PLA2G2A PLA2G3 PLA2G4A PLAAT3 PLAAT4 PLAC8 PLAG1 PLAUR PLBD1 PLCB1 PLCB2 PLCB4 PLEC PLEKHA2 PLEKHA4 PLEKHA6 PLEKHB1 PLEKHG2 PLEKHO2 PLK1 PLK2 PLK4 PLK5 PLOD1 PLOD3 PLPP1 PLPP3 PLRG1 PLSCR4 PLTP PLXNA1 PLXNA3 PLXNB2 PML PMM1 PMP22 PMVK PNPLA3 PNPLA8 PNRC1 POGZ POLA1 POLA2 POLD1 POLD2 POLD3 POLD4 POLE2 POLE4 POLH POLQ POLR1B POLR1E POLR2D POLR2F POLR3A POLR3C POLR3G POMT2 POP1 POP5 POU2AF1 PPARA PPARGC1A PPIC PPIH PPL PPM1D PPM1F PPM1G PPM1N PPP1CC PPP1R10 PPP1R13B PPP1R13L PPP1R15A PPP1R3B PPP2CA PPP2R1B PPP2R2A PPP2R5B PPP2R5C PPP2R5D PPP3CA PPP6R2 PPT2 PRAP1 PRC1 PRDM1 PRDM8 PRDX1 PRDX2 PRIM1 PRKAB1 PRKCA PRKX PRMT2 PRNP PROCR PROS1 PRPF3 PRPF38A PRPF6 PRPH PRPS1L1 PRPS2 PRR3 PRRC2B PRSS16 PRSS22 PRSS8 PRTFDC1 PSAP PSAT1 PSEN2 PSMA2 PSMB3 PSMC3IP PSMD1 PSMD14 PSME4 PSMG1 PSORS1C1 PSPN PSRC1 PTCH1 PTDSS1 PTGDR PTK6 PTP4A1 PTPN12 PTPN14 PTPRD PTPRF PTPRG PTPRH PTPRJ PTPRK PTPRU PTTG1 PTTG2 PUM1 PVR PWP2 PXDN PXMP4 PYCARD PYCR1 PYCR3 PYDC1 PYGB PYGL QARS1 QTGAL QTMAN RAB11A RAB11FIP5 RAB12 RAB26 RAB27B RAB29 RAB3GAP1 RAB43 RAB4B RABAC1 RABEP2 RABEPK RABGEF1 RABL6 RAC3 RAD18 RAD23A RAD23B RAD51AP1 RAD51D RAD54B RAD54L RAI1 RAN RANBP1 RAP1GAP RAP1GDS1 RARRES1 RASAL1 RASGRP2 RASSF1 RBCK1 RBIS RBM14 RBM17 RBM4 RBM8A RCC1 RCN1 RECQL4 RELB RER1 RETREG1 RETSAT REXO5 RFC2 RFC3 RFC5 RFX5 RFXANK RFXAP RGS12 RGS2 RHBDF1 RHOC RHOD RHOF RHOQ RIDA RIF1 RIGI RIOK3 RIPK1 RMI1 RNASE1 RNASEH2C RNASEL RNF103 RNF125 RNF130 RNF141 RNF186 RNF2 RNF220 RNF44 RNF8 RNH1 ROCK2 RORA RPA3 RPGR RPL10 RPL10L RPL12 RPL13A RPL27 RPL27A RPL28 RPL30 RPL31 RPL32 RPL36 RPL36A RPL37 RPL37A RPL39 RPL39L RPL41 RPL8 RPL9 RPS11 RPS15A RPS16 RPS18 RPS19 RPS23 RPS26 RPS27L RPS29 RPS3A RPS4X RPS6KA2 RPS8 RPSA RPUSD2 RRAS RRAS2 RRBP1 RRM2 RRP15 RRP8 RSL1D1 RSL24D1 RSRC1 RSU1 RTCA RTL10 RTN3 RTN4IP1 RTN4R RUFY1 RUNX1 RUNX2 RUVBL2 RWDD2B RXRA S100A10 S100A11 S100A2 S100A6 S100P SACK1D SACK1E SAMD13 SAMD4A SARM1 SARS1 SAT1 SAT2 SATB1 SAYSD1 SCAMP4 SCARB2 SCLY SCRN1 SCUBE1 SDC4 SDHA SEC11A SEC11C SEC14L1 SEC24D SEC31A SEC63 SECTM1 SEL1L SEL1L3 SELENBP1 SELENOP SELENOS SEM1 SEMA3A SEMA3B SEMA3G SEMA4C SENP7 SEPHS2 SEPTIN6 SERGEF SERINC1 SERP1 SERPINB5 SERPINB6 SERPINF1 SERPINH1 SERPINI1 SERTAD1 SESN1 SESN2 SET SETD4 SETD7 SF3A1 SF3B6 SFN SGCB SGK1 SGK2 SGO1 SGPL1 SH2D3A SH3BGRL SH3BP2 SH3GLB1 SHB SHC2 SHMT1 SHTN1 SIDT2 SIGMAR1 SIM2 SIRT2 SIRT6 SIX5 SKAP1 SKAP2 SKP2 SLC10A3 SLC12A4 SLC16A5 SLC17A5 SLC19A1 SLC1A4 SLC25A10 SLC25A12 SLC25A13 SLC25A15 SLC25A17 SLC25A20 SLC25A37 SLC25A5 SLC27A2 SLC28A2 SLC28A3 SLC2A1 SLC2A6 SLC30A1 SLC31A2 SLC33A2 SLC35A1 SLC35E1 SLC37A4 SLC38A1 SLC38A12 SLC38A2 SLC39A14 SLC39A8 SLC44A4 SLC5A6 SLC66A1 SLC67A1 SLC6A20 SLC6A6 SLC6A9 SLC7A1 SLC7A11 SLC9A2 SLC9A3 SLC9A5 SLCO1B3 SLCO3A1 SLCO4A1 SLITRK6 SLPI SLU7 SMAD3 SMAD4 SMAD9 SMC2 SMC4 SMG1 SMOX SMPD3 SMPDL3A SNAP47 SNRNP200 SNRNP25 SNRNP70 SNRPA SNRPD1 SNRPD3 SNRPF SNRPG SNTB1 SNTB2 SNX24 SNX7 SOD1 SOD2 SOD3 SORBS1 SORD SORL1 SORT1 SOS2 SOWAHC SP110 SPAG5 SPC24 SPC25 SPCS2 SPDL1 SPINK1 SPINK4 SPINT1 SPIRE2 SPNS2 SPON2 SPR SPRED2 SPTAN1 SQLE SQSTM1 SRD5A3 SREK1 SRGAP1 SRPK1 SRPK3 SRPRA SRPRB SRRM1 SRSF1 SRSF11 SRSF6 SRSF7 SRSF8 SRXN1 SSH1 SSR1 SSR3 SSRP1 SSTR1 SSX2IP ST3GAL1 ST6GAL1 ST6GALNAC1 ST6GALNAC3 ST6GALNAC4 ST6GALNAC6 STAG3 STAMBP STARD13 STARD4 STAT6 STIL STK10 STK17B STMN1 STOM STON1 STPG1 STRN4 STX10 STX19 STX3 STX4 STX5 STXBP1 STXBP3 SULF1 SULF2 SULT1A2 SUN1 SUPV3L1 SURF1 SUSD6 SUV39H2 SYNE3 SYT12 SYTL1 SYTL2 SYVN1 TACC3 TAF1 TAF11 TAF15 TAF1D TAF6 TAF9B TAOK2 TAP1 TAP2 TBC1D15 TBC1D31 TBCD TBL1X TBL1Y TBX3 TBXAS1 TCAP TCEA1 TCEAL8 TCF3 TCOF1 TDO2 TEAD1 TEDC2 TENT5A TERF2 TERF2IP TES TEX30 TFAM TFAP2A TFB2M TFDP2 TFEB TFF3 TFPT TFRC TG TGFB3 TGFBI TGFBR2 TGM1 THBS3 THOC3 THOP1 THSD4 TIMELESS TIMP1 TIMP2 TJP1 TKFC TLE1 TLR3 TMC6 TMED5 TMED9 TMEM106B TMEM116 TMEM121 TMEM184B TMEM201 TMEM209 TMEM230 TMEM260 TMEM268 TMEM35A TMEM39A TMEM51 TMEM62 TMEM74B TMEM9 TMEM97 TMEM9B TMPO TMPRSS4 TMSB4X TMT1A TNFAIP1 TNFAIP2 TNFRSF10B TNFRSF10C TNFRSF10D TNFRSF11A TNFRSF12A TNFRSF14 TNFSF9 TNIK TNK2 TNNC1 TNNI3 TNRC18 TOB1 TOM1 TOM1L1 TOM1L2 TOP2A TOP2B TOX3 TP53I11 TP53I3 TP53INP1 TPBG TPD52L1 TPP1 TPPP TPRKB TPX2 TRA2A TRA2B TRAF2 TRAF4 TRAIP TRAPPC10 TRAPPC6A TREX1 TRIAP1 TRIB3 TRIM10 TRIM22 TRIM24 TRIM26 TRIM29 TRIM38 TRIM56 TRIOBP TRIP13 TRIP6 TRMT2B TRMU TROAP TSC1 TSC22D1 TSC22D3 TSFM TSKU TSPAN32 TSPAN4 TSPAN8 TSPYL2 TTBK2 TTC14 TTC7B TTK TTLL1 TTLL12 TTLL3 TUBA8 TUBAL3 TUBB TUBB3 TUBB6 TUBD1 TUBGCP4 TUFT1 TUG1 TVP23B TXNIP TXNRD2 TXNRD3 TYRO3 UBA7 UBC UBE2A UBE2C UBE2D2 UBE2D4 UBE2E3 UBE2H UBE2L6 UBE2NL UBE2Q1 UBE2R2 UBE3B UBE3C UBL3 UBXN8 UCHL1 UCHL5 UFM1 UFSP2 UGDH UGGT2 UGT1A10 UGT2B11 UGT2B7 UGT8 ULBP1 UNC5B UNK UPF2 UPP1 UQCR10 URM1 USE1 USO1 USP1 USP10 USP12 USP46 UTRN VARS2 VASP VAT1 VCAN VDAC1 VEGFA VEGFB VEZF1 VIL1 VLDLR VPREB3 VPS13C VPS37C VPS37D VPS4B VPS9D1 VRK1 VSNL1 VWA1 WAPL WASHC3 WBP1 WBP11 WDFY3 WDR18 WDR37 WDR4 WDR45 WDR76 WDR90 WEE1 WFS1 WHRN WIPI1 WLS WNK1 WNT16 WNT4 WNT6 WRN WSB1 WWC1 WWC2 WWOX XBP1 XIAP XPO1 XPOT XRCC3 YAP1 YARS1 YARS2 YIPF5 YKT6 YPEL5 YWHAE ZBED3 ZBED5 ZDHHC11 ZDHHC12 ZDHHC14 ZFHX3 ZFP36L1 ZFP36L2 ZFYVE26 ZMAT5 ZMIZ1 ZMYM2 ZMYND11 ZNF160 ZNF226 ZNF248 ZNF274 ZNF337 ZNF33B ZNF362 ZNF446 ZNF488 ZNF529 ZNF544 ZNF550 ZNF614 ZNF664 ZNF695 ZNF711 ZNF771 ZNF79 ZNF84 ZW10 ZWILCH ZWINT
